Paper: PMC11643042
Gene lists read by software from the paper's tables and supplementary files (Rummagene). Names were converted to human gene symbols, whatever the organism studied; row order is not kept.

Column: ijms-25-13207.nxml-Table_1-Gene
Genes (10): DGKA, DGKB, DGKD, DGKE, DGKG, DGKH, DGKI, DGKK, DGKQ, DGKZ
